Paper: PMC10027472
Source: Rummagene, which extracts columns of genes from supplementary tables. Genes are given as human symbols even where the study used another organism, and not in the table's order.

Column: main.nxml--Gene
Caption: p = 2.6e−8, appearing as the top two associations out of all genes inspected (**Table 1**)  Germline loss-of-function variant associations to uterine leiomyomaYEATS4dZNHIT1dCHEK2ATMPTTG1BEND3DMAP1dANGPT4EPN2DCLRE1AACTL6AdSRCAPVPS72ACTR6RUVBL2RUVBL1
Genes (12): ACTR6, ANGPT4, ATM, BEND3, CHEK2, DCLRE1A, EPN2, PTTG1, RUVBL1, RUVBL2, SRCAP, VPS72

Column: mmc2.xlsx-table-gene
Caption: respective gene and phenotype. Detailed summary statistics for each gene-phenotype pair are given in **Table S3**  Table S3. Phenome-wide associations of loss-of-function variants in genes encoding SRCAP complex subunitsThe nine genes encoding SRCAP complex subunits were tested for loss-of-function (LoF) variant associations against 15,500 binary phenotypes. A putative significance threshold was chosen at p < 0.0005 to account for multiple testing over the nine genes encoding SRCAP complex subunits and 15,500 binary phenotypes. The table gives summary statistics for a gene-based collapsing test, including the gene symbol, phenotype, variant model (details in Material and methods), category of the phenotype, p value (two-sided Fisher’s exact test; details in Material and methods) and numbers of individuals with the phenotype and numbers of controls. Numbers of qualifying variant (QV) are also given. OR: odds ratio; LCI and UCI: lower and upper 95% confidence intervals, respectively
Genes (6): ACTR6, DMAP1, RUVBL1, VPS72, YEATS4, ZNHIT1
